Source: Rummagene, which extracts columns of genes from supplementary tables. Genes are given as human symbols even where the study used another organism, and not in the table's order.

Genes (7): CACNA1C CACNA2D1 CACNB2 KCNH2 KCNJ2 SCN5A SLC4A3
Column: ijms-25-01826.nxml-Table_3-Gene

Genes (24): ABCC9 CACNA1C CACNA2D1 CACNB2 FGF12 GPD1L HCN4 KCND2 KCND3 KCNE2 KCNE3 KCNE5 KCNH2 KCNJ8 PKP2 RANGRF SCN10A SCN1B SCN2B SCN3B SCN5A SEMA3A SLMAP TRPM4
Column: ijms-25-01826.nxml-Table_5-Gene

Paper: PMC10855675
